Paper: PMC4642299
Gene lists read by software from the paper's tables and supplementary files (Rummagene). Names were converted to human gene symbols, whatever the organism studied; row order is not kept.

Column: srep16473.nxml--Genes
Caption: were mutated in at least two families. A total of nine genes were included (**Table 3**)  Genes recurrently mutatedFAT3RHOBTB3CNTN5TSC2FAT4DNAH9IGSF10PLECTTN
Genes (9): CNTN5 DNAH9 FAT3 FAT4 IGSF10 PLEC RHOBTB3 TSC2 TTN
